Gene lists read by software from the paper's tables and supplementary files (Rummagene). Names were converted to human gene symbols, whatever the organism studied; row order is not kept.

Genes (269): STAM, GNG13, RAPGEF1, TGFB1, SPRED2, PPP3R1, MAP2K2, NCK2, PRLR, LEPR, OSMR, TYK2, PDGFRA, PIK3R1, MALT1, A2M, ROCK2, VCAM1, PRKX, GHR, VASP, CD14, GNAI3, BCAR1, MASP1, IL1R1, PARD3, TNFRSF11B, PDGFB, CXCL16, PECAM1, TGFBR2, CXCL10, VAV2, RAPGEF4, CYBA, EGFR, BRAF, BDNF, NCF2, PLCB4, ACTN4, CAMK4, PRKACA, TNFRSF1A, PRKCQ, PTPRC, INHBA, ROCK1, MAPK11, NFATC3, JUN, VCL, PAK6, PRKCA, IFITM1, SOCS7, IL6ST, TNFSF13B, PIAS1, PIAS4, CASP8, ACVR1, DOCK2, IL10RB, STAT2, LCP2, MAP3K3, PIAS3, BMP2, CLDN5, SERPING1, SPRY1, GNAI2, IL1RAP, FOS, MAPK1, TFPI, FCGR2B, PXN, CTNND1, PIM1, PAK2, GNG12, C1QA, JAK1, TP53, MAPK8, RPS6KA6, ARHGDIB, THBD, PTK2, NCF1, STAT5B, FAS, BMPR2, GRB2, TNFRSF12A, CHUK, CD4, NFKBIA, CYBB, SOS1, GNB4, KIT, PRKCD, TRAF3, JAM2, BCL10, TYROBP, SPRY4, NTRK2, RAPGEF3, BID, CTSK, SPRED3, FOXO3, PDGFC, MAPK10, INPP5D, RIPK1, MYD88, CXCL12, TLR2, NTRK3, CLDN2, IKBKB, GSK3B, CFH, FCER1G, CREBBP, TRAF6, BLNK, PIK3CA, INHBB, CLDN1, BCL2L1, INPPL1, PPP3CB, TLR3, NFATC2, NCK1, PIK3CD, CX3CL1, CLDN11, C3, IFNGR1, IRAK2, TNFRSF19, ITGB2, CCND1, FLT1, F11R, PDGFD, BMP7, STAT3, ADCY3, IKBKG, GNG2, RPS6KA2, AKT3, STAT1, SPP1, NCF4, TIAM1, CRKL, TNFRSF21, PLCB3, IL6R, CASP3, CBLB, C1QC, CRK, CCR5, ICAM2, C3AR1, IL2RG, ACVR2A, C1QB, MAP2K7, CSF1R, LBP, CD48, RASGRP1, NGFR, PAK3, ACTN1, HGF, NTF3, MAPK14, TGFBR1, RAC3, CX3CR1, ICAM1, PSEN2, SRC, CAMK2D, C2, PDGFA, F3, BCL2, PTK2B, SHC1, PAK5, IRF3, ITGA4, ADCY6, MAP2K3, MAP3K5, ITGAM, OCLN, TGFB2, CD86, CAMK2A, PROS1, VEGFA, NFKBIE, IL15RA, SHC3, MAPK12, CCND2, F2R, CNTFR, CBL, NFATC1, SOCS3, PSEN1, PTPN11, HCK, CSF1, PLAT, PRL, SPRED1, ADCY7, STAT6, PAK4, SH3BP2, RASGRP3, PTPN6, PPP3CA, TLR1, CCL3, GNG4, SIPA1, VAV1, EPOR, ARHGAP5, PLCG2, AKT2, VAV3, ACTB, IFNAR2, PDGFRB, IL4R, SHC2, IFNAR1, CSF3R, ADCY1, STAM2, PRKACB, WASL, SOCS2, PLCB1, MSN, MAP3K7, IL13RA1, VEGFC, PPP3CC, CSF2RA
Column: pone.0144389.s002.csv--Gene_symbol
Caption: B6I-RML related DEGs with cross-talk scores.This file contains the ranked list (according to the cross-talk score) of all the genes expressed at any time-point of the disease progression in the mouse-prion model B6I-RML.(CSV)  Click here for additional data file

Genes (264): VEGFC, MAPK1, SORT1, PDGFC, PLCB1, SPRY4, CSF1R, A2M, ADCY7, CCND2, PDPK1, F11R, SOCS2, STAM, MAPK8, IFITM1, C3AR1, PIK3CD, SH3BP2, MSN, PDGFB, PAK6, PPP3CB, MAPK12, PIK3R1, CCL25, SRC, TNFRSF11B, RIPK1, IFNGR1, NCF2, INHBA, GNG13, RAPGEF1, PLCB4, SHC1, SPRED2, PDGFRB, PLAT, PDGFA, ARHGAP5, RAPGEF4, TLR3, CSF3R, MAPK9, CCL3, GNG4, VEGFA, IFNGR2, NFATC2, TYROBP, HCK, TGFBR1, INPPL1, C3, RASGRP1, CTNND1, CD14, IL6ST, NTF3, NFATC1, MAP2K5, OSMR, VCAM1, BRAF, PDGFRA, PRDM4, TNFRSF1B, IRAK2, IL2RG, SHC3, EPOR, BMPR2, C1QB, THBD, PLCB3, NTRK3, RPS6KA2, PAK4, GNB1, LCP2, CYBA, TNFRSF19, GNG12, CYBB, PTPRC, PAK5, NCF1, TGFBR2, NCF4, ITGA4, SPRED3, CXCL13, SPRED1, OCLN, BCL2, CAMK4, CAMK2D, CX3CL1, STAT1, CRKL, MAP2K7, TNFRSF1A, STAT2, FAS, PPP3CC, STAM2, GNG2, ADCY9, FCGR2B, EGFR, IL10RB, GRK2, VASP, ADCY1, TYK2, F3, MALT1, PIK3CA, SERPIND1, GNB4, PIAS3, PTK2B, ICAM2, NTRK2, FLT1, ITGAM, TIAM1, AKT3, BMPR1A, VAV2, SIPA1, RAPGEF3, CREBBP, KIT, ACTN1, ITGB2, CXCL12, FCER1G, IL13RA1, VAV1, TGFB1, TNFRSF21, CLDN10, F5, RAC3, IKBKG, CLDN14, PIM1, MAP3K7, GSK3B, AKT2, CLDN1, LTBR, MAPK14, CX3CR1, JAM2, ACVR1, CASP8, PTPN11, PXN, BID, IL15RA, ADCY5, PRL, TNFSF13B, SOS2, NFKBIE, ACTB, MAP2K3, INPP5D, STAT6, BCAR1, VAV3, CLDN11, PRLR, MAP3K1, ARHGDIB, MAP2K2, MAPK10, GHR, CTSK, CNTFR, IFNAR2, CBL, CD86, F2R, BMPR1B, TGFB2, SERPING1, CLDN2, CAMK2A, C1QA, TOLLIP, ADCY3, PTK2, IFNAR1, PRKACB, NFKBIA, SHC2, FLT3, SPRY1, CCR5, WASL, DOCK2, PAK3, ACTN2, CDK4, CCND1, CLDN5, TLR1, PECAM1, YWHAE, MAP2K4, MAP3K3, ACVR2A, PRKX, PIAS1, ICAM1, MAPKAPK2, BLNK, RPS6KA6, PROS1, GNAI1, VWF, PLCG2, IRF3, BMP7, NFATC3, SPP1, C2, TGFB3, CRK, JAK1, ARAF, PIAS4, CBLB, TP53, IL6R, IL1RAP, MASP1, PTPN6, BCL2L1, RPS6KA5, CXCL10, IL4R, SOCS3, PDGFD, CD48, FOS, TNFRSF12A, CFH, CXCL16, NCK1, SOS1, TLR2, INHBB, CSF1, C1QC, NCK2, STAT3, PRKCD, CCND3, ROCK1
Column: pone.0144389.s003.csv--Gene_symbol
Caption: B6I-301V related DEGs with cross-talk scores.This file contains the ranked list (according to the cross-talk score) of all the genes expressed at any time-point of the disease progression in the mouse-prion model B6I-301V.(CSV)  Click here for additional data file

Paper: PMC4672924
